Source: Rummagene, which extracts columns of genes from supplementary tables. Genes are given as human symbols even where the study used another organism, and not in the table's order.

Genes (552): IL1R2 IL20 GREM1 NPPB ORM1 SST CD244 ADIPOQ LTB4R GREM2 PRL FPR2 PLXNA4 IL9R SEMA3A ADCYAP1R1 S100A12 IL33 CSF2 TNFSF13B RBP5 PIK3R5 NTS A2M HBEGF ICAM1 FPR1 OXTR GDF9 GHRHR CSF1R PRLHR SLURP1 CMA1 CD70 KIR2DL3 PPBP FASLG BPI HCST FGF14 S100A6 VAV1 FCN2 IL16 AQP9 OGN SLPI PGLYRP4 MSTN FABP6 SFTPA2 IL25 CRHR1 TGFA RLN1 CXCR4 SEMG2 IL22RA2 SEMG1 GKN1 FGF16 S100P CXCR3 C3AR1 CD86 TAFA4 OPRK1 CD40LG TAFA1 DEFA5 SEMA6A VTN SLC11A1 KIR3DL2 VIPR2 TNFRSF8 LPA ITK TAP2 S100Z S100A2 ANGPTL2 GHRH PLAUR FABP7 RBP2 AREG SLIT2 LCP2 TRIM22 TNFRSF12A GZMB TLR1 HTN1 CD19 PDIA2 DEFB1 CRIPTO CCL21 FABP3 FAM3B REG1A TYROBP BACH2 S100A16 VCAM1 TNC HLA-DQA1 FCGR3A IL17B PLAAT4 LBP EDN1 IL17F KLRC3 TNFSF4 IL27RA HLA-DQB1 IL31RA IFNK GDNF FGF4 IAPP TAC1 IL12RB1 OLR1 LTF CD3G IFITM1 HTR3A ADRB2 SFTPA1 TLR8 CGB8 IL27 CD48 GLP2R CCL4 PCSK2 PPARG MARCO CGB5 CD4 RETN ANXA6 ESRRG CCL20 ANGPT1 PTHLH ELANE TNFSF14 ANGPTL7 CD1E IL11 PTX3 RAET1L AGER GH2 STAB2 GIPR KIR3DL1 CCL2 TNFRSF9 CXCL1 AGTR1 PROK1 NGFR BMPR1B MAPT OSTN MMP9 IL24 NR4A3 TACR1 CHP2 S100A3 IL1B GPHA2 INSL4 INS PTGER2 S1PR1 FGF19 TNFRSF18 FGF23 TNFRSF11B CST4 F2RL1 LCNL1 CRABP1 SEMA3G AMBN PTPRC SLC10A2 NCR2 FGF17 GIP CALCA TYMP NFATC2 LCN12 DMBT1 TPM2 CD1A TNFRSF19 RNASE2 MTNR1A SHC4 PTGER3 ULBP2 PTGDS UCN2 IL15 PGR BMP4 MCHR2 IL12B MLNR CSRP1 CCL19 AGTR2 GRP SPP1 CR2 GAST IL5RA CLCF1 CD79A FGF10 FGF7 LCN8 CALCB MX1 CMKLR1 TGFB2 RXFP2 HRG IL21 CYBB AVPR1B PRKCG CXCR5 PAEP TCHHL1 PLXNB3 TEK FGFR3 FAS CCR5 CCL3 TRH IL34 NPY FCER1G PMP2 FIGNL2 CSF2RA FABP9 OSMR ANGPT4 NR5A1 HLA-DOB MIA GCG IGF1 CSF3 CTSE VGF IFIH1 LTB CD22 CD3E S100A10 THRB C5AR1 CD247 CCL8 DEFA6 TNFRSF13B CCL11 ELN INHBE IL22RA1 TG CXCL13 PDCD1 HLA-DMB CSH2 FABP4 IRF1 CCL3L1 EPGN CCL15 AZGP1 HTR3C CD14 S100A9 IL10 IL6 CMTM5 CD1D OBP2A CCL18 OSM IL2RG SEMA6D FGA GDF10 CD8A ZAP70 IL33R PENK SFTPD INHBA EDN3 GPR17 MC4R CXCL9 HTR3E FGF12 PF4V1 LCN15 NCR3 LRP1 VEGFA LCN10 S100A7 MASP1 FGF18 CXCL11 IFNB1 TAFA5 NDRG1 R3HDML NOX5 PRKCB GNLY MMP12 CD72 ISG20 CXCL12 FGF8 LTA IL38 CX3CL1 BTK TNFSF18 NRP2 VIM NTF3 RXFP1 NFATC1 TNF GPR32 TNFRSF17 RBP1 KIR2DL1 VIP SEMA3D CCL23 RBP7 TNFSF9 LILRB3 KCNH2 IFNW1 PTH1R THBS1 SCTR PDGFRL SCG2 PGLYRP3 LEFTY1 HLA-A SEMA3F CLEC11A BMP5 CCL26 IL15RA EGFR PRF1 WFIKKN1 ADM PTGFR CRH LCN6 KLRD1 SH2D1A OPRD1 CXCL10 IL7R GDF5 CCL14 S100A8 C3 PLXNC1 S100A14 OASL NR3C2 FCGR2B CD209 PLAU CSF2RB IDO1 NR4A1 FLT3 CXCL2 AVP CCL22 CCR6 IL20RB MSR1 HGF UTS2 THPO SH2D1B APLN ANGPTL1 RIGI CD79B IL32 SEMA5B CCL4L2 PI3 PDGFD CXCL5 PGC ALB ORM2 SOCS1 ESM1 CXCL14 CCL7 CHGB TNFRSF13C VEGFC NRG1 IL21R IL10RA IL12RB2 TAFA3 FGF9 GLP1R CRLF2 CCR8 TNFSF8 UCN3 CD28 GNRH2 TIE1 JAG1 GRAP2 PDGFRB PLXNB1 CCR4 FCGR3B AMELX IL18RAP PDGFRA CD1C PNOC FABP2 TSHR TAP1 CALCR HLA-DRB1 CCL1 HLA-F SECTM1 APOBEC3A RNASE7 IL1A KIR2DL4 SAA2 SERPINA3 IGF2 HTN3 LCK NR3C1 PF4 CGA TGFB3 IFNG PTGDR CTSB ITGB2 LTB4R2 HLA-B KNG1 AR NOD2 FABP5 SYTL1 DEFB124 FGF2 FAM3D CTLA4 FGF5 OBP2B VIPR1 NOS1 DES APOH SSTR5 CXCL6 CXCL3 CLEC4M CHGA S100A7A COLEC12 INSL6 IL2RA PCSK1 MUC4 CSF1 IL1RAP ROBO2 SLIT1 LEFTY2 CTSG LHCGR HSPA6 SAA1 FGF3 IL1R1 STAT1 PPY GUCA2A TLR2 TNFSF10 GALR2 CHIT1 PIK3CG CCL25 FGFR1 APLNR MUC5AC NOS2 CCL13 RSAD2 ANGPTL5 AKT3 TMSB15A ITGAL EREG COLEC10 KL KLRC2 ICOS S100B FGF20 NRG3
Column: CAM4-10-5375-s004.xlsx-模块基因-gene
Caption: Table 1, and the specific genes within six modules obtained were displayed in Table **S4**  Table S4  Click here for additional data file

Genes (225): ADORA2A PPARG TACR1 WT1 ADRB1 FYN PRKDC XIAP TNFSF13B DNM1L NLRP3 MAPK1 LYN STK11 FAP MYCN TOPBP1 MAPK14 AGER RORC TAC1 EIF2AK2 BRCA1 PPP6C PLA2G2A MAPT IDO1 BBC3 STUB1 ISG15 PPP1CA VTCN1 IRF2 SLX4 RIPK1 KRAS CDK4 CBL BRAF CD274 FASLG MAPKAPK2 CD200R1 AXL BRD4 MEF2C EGFR NOTCH1 CD226 CDC25A TIAL1 PCNA CCND1 NBN SLFN11 CTLA4 BIRC5 PRKAA1 TNFSF11 MAPK8 PIK3CB TNF TP53BP1 DDIT4 STK38 HSP90AA1 TLR4 SPP1 CCNB1 PINK1 PRKN EIF2AK4 MSH2 HIF1A CASP8 DLG1 CD44 MCM3 FCGR3A TLK1 UIMC1 RAB6A GSK3B MAPK3 KLF4 BCL2L1 VHL HHLA2 DUSP22 ITGB6 RAC1 PDCD1 CD200 SQSTM1 BCL2 FOXM1 AIM2 ERBB2 PTEN BRCA2 CD276 LRRC32 AURKB HAVCR2 DDX39B E2F1 EZH2 CMTM6 TNFRSF14 CHFR KLRC1 NFKB1 FCGR2B WNT3A TRIM39 TNFRSF9 ATM RAF1 RIGI PML PLAUR SPI1 CEBPA DCLRE1C HSPA5 IGF1R VSIR BID TSC1 LAMTOR5 LGALS9 ARID1A NONO CCL1 TNFSF10 RPS6KB1 TIGIT CD96 CREM TP63 IL6 PRKCE TP53 MRE11 PIAS4 SOX11 TLR9 HSF1 FOXP3 MET AIRE YAP1 JAK2 SMARCA4 HRAS CENPA SIRT1 RAD51 TSC2 SERPINB4 HAVCR1 ATR JAK1 RHOA MTOR SNCA NT5E WWTR1 ADRB2 IFI16 PDCD1LG2 HCAR1 NR2F6 HMGB1 TOP2B CDKN2A MYC HLA-G STAT3 CEACAM1 BLM APOE EXO1 ITGAV LMNA TOP1 LAT PAX5 FBXO6 CDH1 SOD2 USP44 ITGAE SETD2 MAP1LC3A CGAS RB1 AKT1 PIK3CG DNMT1 HMGB2 LGALS1 STMN1 APOBEC3B FADD VEGFA CXCR4 ADAM17 IL21 RIPK2 BACH2 CD163 PARP1 WWOX CFLAR BMI1 YWHAZ FOXO1 SAT1 CXCL8 PIM1 ABL1 RAD50 TNFRSF1A LAG3
Column: CAM4-10-5375-s003.xlsx-cox回归分析结果-Unnamed_0
Caption: immune checkpoint genes and prognosis of BC patients. The results were shown in Table **S3**  Table S3  Click here for additional data file

Genes (303): AMBN HBEGF CMTM5 CSH2 CCL18 TSLP OBP2B NR4A1 INHBA CMA1 TAFA3 CST4 AGRP LEFTY1 BMP8B REG1A SSTR1 INS CCL2 CCL19 PGR SLURP1 FGF7 IFNK CTSE TMSB15A BMP5 SPINK5 CXCL11 SOCS3 PTX3 MASP1 NFATC1 PROC DEFB126 PAEP AMELX IRF5 FCN2 IFNB1 GUCA2A IL12RB2 HTR3B CXCL9 ULBP1 PPBP EPGN GREM2 TFR2 CGB2 PGC IL17F CSF3 NCR3 FABP6 GIP PDGFD MAPT APOH S100A3 PENK FABP7 LCN15 GDF10 EDNRB CSRP1 CXCL12 NPR1 CGB5 GLP2R FOS TPM2 LTBP4 GNLY RNASE7 HNF4A FGFR1 CSF2 XCL1 RSAD2 STC1 HTR3C CGA RORB PPY KIR2DL3 SCG2 NPPB FABP9 PTGFR VGF NTF3 FGF20 RLN2 GHRHR AKT3 PGF SAA1 NR2E1 PTGDS SEMA3E SEMA3G LCN8 LCN10 S1PR1 HRG FGF16 ILK NRP2 RNASE3 INHA S100A7 ELANE CXCL10 PDGFRA TAFA2 SLIT2 CCL1 TUBB3 CRLF2 IDO1 RXFP3 PDIA2 LCN6 LIF PYY FGF10 INSL6 CCL14 ISG15 SEMA3A CD40LG IL31RA IAPP COLEC12 ACTA1 FCGR3A OSTN GPR32 RXFP1 AREG CCL20 LBP TRH MMP9 CALCR PTH1R FGF3 HSPA2 FLT3 KCNH2 PRKCB IL33 PLXNA4 MPL GALR2 FGF5 CXCL13 THBS1 RXFP2 ANXA6 DEFA5 ALB STAB2 INSL4 NRG2 MICB PI15 TNFRSF13B HTN1 APLN HTN3 CCR3 HTR3E CTSG UTS2 EDNRA ANGPTL1 RXRG NR4A2 ANGPTL3 GPR17 OPRK1 LIFR ADCYAP1R1 MDK FGF19 NR0B2 GCG OXTR GAL SCTR FGF11 FGF13 FGF8 LCN1 CGB8 SPP1 CHIT1 TCHHL1 TACR1 NR3C2 IFNG QRFP EPO RLN1 IL17A CXCL5 S100A7A RETNLB LGR5 AGTR1 NR0B1 IL6 NTS ORM2 CALCB TG BIRC5 OLR1 ADM2 PLAU SDC2 CRP FABP2 MIA IL22RA2 APOBEC3A ESM1 SAA2 FGF21 RAC3 R3HDML ORM1 IL22 FABP12 ESR1 PTHLH LCN12 CXCL2 DKK1 IL25 THRA A2M CCR6 ULBP2 ADIPOQ PRLHR TINAGL1 SFTPA2 LHB BDNF ARG2 NR2F1 CD19 AMH FGA GLP1R FGF22 PMP2 IL2 PTGER3 OGN AVP SEMG1 FGF4 SEMG2 IL6ST ANGPTL7 ANGPTL5 AVPR2 UCN2 IL17B GHR OBP2A NR5A1 C3 PRL NMB GAST PCSK2 GHRH PGLYRP2 IL13 IL17C DES FGF9 FGF2 NR4A3 NFATC2 LEPR PTGS2 PTH2R TMPRSS6 VIPR2 KNG1 TYMP IGF2 JUN TGFBR3 ELN NFATC4 MTNR1B
Column: CAM4-10-5375-s002.xlsx-Sheet1-immune_genes
Caption: calculation (Figure 1B) result showed a total of 303 differentially expressed immune genes (Table **S1**)  Table S1  Click here for additional data file

Paper: PMC8335815
